Paper: PMC12591210
Gene lists read by software from the paper's tables and supplementary files (Rummagene). Names were converted to human gene symbols, whatever the organism studied; row order is not kept.

Column: ADVS-12-e15285-s003.xlsx-ST1-Unnamed_1
Genes (25): CD14 CD1C CD27 CD3D CD4 CD68 CD69 CD79A CD8A CTLA4 GATA3 IL10 IL17A IL7R JCHAIN KIR2DL4 KIT LYZ MS4A1 NCAM1 PDCD1 RORC SDC1 TIGIT TPSB2

Column: ADVS-12-e15285-s003.xlsx-ST5-Unnamed_2
Genes (85): ANXA1 APP C3 CCL14 CCL2 CCL20 CCL5 CD40LG CD46 CD55 CD69 CD86 CD99 CDH5 CLDN1 CLDN11 CLDN3 CLEC2B CLEC2D COL1A1 COL1A2 COL4A1 COL4A2 COL6A1 COL6A2 COL6A3 CTSG CXCL12 CXCL2 CXCL3 CXCL8 DSC3 ESAM FGF7 FLRT2 FN1 GAS6 GJA1 HLA-A HLA-B HLA-C HLA-DMA HLA-DMB HLA-DPA1 HLA-DPB1 HLA-DQA1 HLA-DQB1 HLA-DRA HLA-DRB1 HLA-E HLA-F ICAM1 IFNG IGFBP3 JAG1 JAM2 LAMA4 LAMB1 LAMB2 LAMC1 LCK LGALS9 MDK MIF MPZL1 NAMPT NCAM1 OSM PECAM1 PPIA PROS1 PTN PTPRC SELL SELPLG SEMA4D THBS1 THBS2 THY1 TNF TNFSF13B TNFSF14 TNXB VCAM1 VEGFA

Column: ADVS-12-e15285-s003.xlsx-ST5-Unnamed_3
Genes (69): ACKR1 ADGRE5 AR AXL BSG C3AR1 CCR6 CD28 CD34 CD36 CD38 CD4 CD44 CD47 CD74 CD8A CD8B CD99 CDH5 CLDN1 CLDN11 CLDN3 CXCR4 DSG2 ESAM FGFR1 FLRT2 FLT1 FPR1 GJA1 HAVCR2 JAG1 JAM2 KDR KLRB1 KLRC1 KLRC2 KLRK1 LRP1 MPZL1 MRC1 NCAM1 NOTCH2 NOTCH3 NOTCH4 NUCLEOLIN P4HB PECAM1 PILRA PLXNB2 PODXL PTGER2 PTGER3 PTGER4 PTPRC RORA RORB SDC1 SDC2 SDC4 SELL SORL1 TMEM219 TNFRSF13C TNFRSF14 TNFRSF17 TNFRSF1A TNFRSF1B VCAM1
